Paper: PMC6360375
Gene lists read by software from the paper's tables and supplementary files (Rummagene). Names were converted to human gene symbols, whatever the organism studied; row order is not kept.

Column: MOL2-13-441-s007.xlsx-S4-Unnamed_2
Caption: identified in these 20 tissue samples with more than two unique back‐spliced reads (Table **S3**)  Table S3. The circRNA identified by RNA‐seq in 10 pairs of human HCC tumor and matched peritumor tissues. Table S4. The expression level of 42 dysregulated circRNA in 10 pairs of human HCC tumor and matched peritumor tissues  Click here for additional data file
Genes (33): ADAMTS13, ADH4, ADRA1A, ALB, APOF, BMPER, BYSL, CASP8AP2, CCBE1, CDHR2, CYP4A22, CYP4F2, DPF3, GLS2, HAL, HAMP, IGFBP3, ILF2, KCNK5, LCAT, LILRB5, MDK, MGMT, MOGAT2, NR0B2, PFKFB3, PGLYRP2, PLAC8, RIPOR3, SLC22A1, SLC25A47, UROC1, VIPR1

Column: MOL2-13-441-s007.xlsx-S6-Table_S6_The_information_of_39_potential_downstream_genes_of_circADAMTS13_miR-484_signaling_axis
Genes (40): ADAMTS13, ADAMTS17, ADH1B, BMP8A, CACNA1B, CD44, CHGA, CNIH3, COL1A2, CTRB2, DES, DPYSL5, ENO4, ERVW-1, FUT4, GPR161, GPR37L1, H2BC7, HLA-DOB, ID1, IL31RA, IRF7, KIF1A, MGAT2, NNMT, NRG1, NXPH4, P2RX2, PRRX1, RADIL, RASAL1, RASL12, RGS11, RGS9BP, RNF223, RSAD2, SPEG, TBC1D3G, TMEM179, ZNF20

Column: MOL2-13-441-s007.xlsx-S6-Unnamed_5
Genes (38): ADAMTS13, ADAMTS17, ADH1B, BMP8A, CACNA1B, CD44, CHGA, CNIH3, COL1A2, CTRB2, DES, DPYSL5, ENO4, ERVW-1, FUT4, GPR161, GPR37L1, HLA-DOB, IL31RA, IRF7, KIF1A, MGAT2, NNMT, NRG1, NXPH4, P2RX2, PRRX1, RADIL, RASAL1, RASL12, RGS11, RGS9BP, RNF223, RSAD2, SPEG, TBC1D3G, TMEM179, ZNF20
